Paper: PMC10112383
Source: Rummagene, which extracts columns of genes from supplementary tables. Genes are given as human symbols even where the study used another organism, and not in the table's order.

Column: crc-22-0389-s07.docx-0-Most_Significant
Caption: for RIME-identified VDR-interacting proteins in either the basal or 1α,25(OH)2D3-stimulated state within each cell (**Supplementary Table S7**)  ST_7 ATAC-Seq to RIME  Click here for additional data file
Genes (23): CTBP2, TNC, TGFBI, GTF3C1, PGD, VDR, DDX46, RBM12B, CLTC, ENO1, YWHAQ, PTBP1, XRCC6, NOC2L, ITGB4, SF3B3, XRCC5, HSPA8, HNRNPL, MATR3, TRIM29, TUBB4B, BMAL2

Column: crc-22-0389-s11.docx-0-Closest
Caption: the larger ATAC-seq cistromes annotated to more genes, and most clearly in RC43N cells (**Supplementary Table S11**)  ST_11 ATAC- to RNA-Seq  Click here for additional data file
Genes (41): PRKCSH, NCOR1, TMCO4, MYC, GJB4, COPS2, MMRN2, NCKAP5, NCOA6, CRYBG2, VDR, PHLPP1, CDK11B, DHX32, FAM89B, NCOA4, NCOR2, SMAD3, KIF5C, UQCC4, DNAJC11, MYO5A, LCOR, PRKCB, PLCL1, MXD1, STRN3, FOXO3, SLC35F2, ITPKA, CCDC62, SHMT2, TDG, FNDC10, ACTN4, PCDH9, MAPK3, SERPINB13, NKAIN1, GPX4, COL4A1

Column: crc-22-0389-s09.docx-0-Transcription_Factor
Caption: and underscores the distinctiveness of the transcriptomes in RC43N and RC43T. The ranked enrichments (**Supplementary Table S9**)  ST_9 LISA analyses of RNA-Seq  Click here for additional data file
Genes (35): PIAS1, HOXB13, FOS, HES2, TAL1, VDR, GRHL2, NR3C1, GATA2, PPARG, GATA3, CEBPB, JUND, NR1H3, CLOCK, AR, SNAI2, EPAS1, CALU, TP63, YAP1, SMC1A, ESR1, ZFP82, FOSL2, FOSL1, SMAD4, SMAD3, MYC, FOXA1, DAXX, STAT3, TEAD1, MED1, JUN

Column: crc-22-0389-s01.docx-0-Most_Significant
Caption: (CoA), corepressor (CoR), mixed function coregulators (Mixed), or TF revealed diversity in VDR-interacting proteins (**Supplementary Table S1**)  Supplementary Table_1 RIME  Click here for additional data file
Genes (21): RXRA, THBS1, CLTC, TGFBI, PRKDC, XRCC6, HMGB1, VDR, NCOA5, RBM12B, COPA, CTNNB1, RBM15, CBX8, PTBP1, DDX3X, XRCC5, SAFB, HSPA8, CHD4, RBMXL1

Column: crc-22-0389-s08.docx-0-MostSignificant
Caption: 124; RC43N, n = 136; RC43T, n = 77 and related to cistrome date (**Supplementary Table S8**)  ST_8 ATAC/ChIP-Seq to splicing  Click here for additional data file
Genes (13): RPL22, ZNF83, IFT74, STK16, ZNF18, ZMYND8, PRKAA1, ZBTB21, SRP14, G3BP1, ELL2, SMARCA4, BBS2

Column: crc-22-0389-s02.docx-0-MostSignificant
Caption: of the NFκB CoR PPP1R13L, TRIM29 and TGFB1, and loss of PARP1 (Fig. 1B; **Supplementary Table S2**)  Supplementary Table _2 - RIME II  Click here for additional data file
Genes (19): RAN, NOP56, HNRNPDL, STAT1, XRCC6, IFI16, FUBP3, TGFBI, DDX39B, HNRNPA0, HNRNPH3, HDAC2, AHNAK, HNRNPA1, EIF2S1, SAFB2, ILF2, TRIM29, RNH1

Column: crc-22-0389-s06.docx-0-MostSignificant
Caption: RC43N. Others nuclear receptor motifs such as NR4A1/NUR77 and PGR were common (Fig. 3B; **Supplementary Table S6**)  ST_6 ChIP-Seq Motif  Click here for additional data file
Genes (18): ZNF189, VDR, SMAD4, ZNF528, NKX2-3, FOXH1, FOXA2, MAFK, GATA5, RARA, NKX3-2, HDX, KLF4, NKX2-2, SOX10, TEAD1, IRF4, STAT6

Column: crc-22-0389.nxml--MostSignificant
Caption: or NF regions was also most pronounced and significant RC43N and RC43T (Fig. 5C; **Table 1**)  Overlap of BAZ1A-dependent 1α,25(OH)2D3-regulated gene expression with genes annotated to 1α,25(OH)2D3-regulated NF regions and VDR-binding sitesPIK3R6PIK3C2GFRG2BKCNH6ANGPTL7ANKRD26P1POTEM
Genes (6): POTEM, ANGPTL7, PIK3R6, KCNH6, FRG2B, PIK3C2G
